Paper: PMC9796514
Gene lists read by software from the paper's tables and supplementary files (Rummagene). Names were converted to human gene symbols, whatever the organism studied; row order is not kept.

Column: PPUL-57-2549-s002.docx-0-Surface_Marker
Caption: Supporting information  Click here for additional data file
Genes (7): NCAM1, PTPRC, CD14, FUT4, CD19, CEACAM8, MRC1
